Gene lists read by software from the paper's tables and supplementary files (Rummagene). Names were converted to human gene symbols, whatever the organism studied; row order is not kept.

Genes (615): IQSEC2, OR4A15, IFITM2, ANKRD22, PLEKHO1, GBX2, PPEF2, GABBR1, ZFYVE28, DFFA, SYT14, LCN2, ABO, OAF, PARVB, IL31RA, ZFP36L1, LOC391322, SMARCA2, LRRK1, CD177, ZNF581, NPVF, TP63, SPRY2, CCL2, LRP1, MKRN3, H1-4, ATP5MC2, TMT1B, ARG1, MAML3, NXPE3, PTPN12, TBC1D5, MINAR1, IL1RN, PCSK5, MUC13, ZNF700, MLLT6, RAB27A, IRF4, ADRB1, CC2D2A, KLF4, GAS7, TPST1, RHOB, CRISP3, HLA-DOA, SLC40A1, RBP7, CEACAM8, HLA-DRB1, TNFAIP2, KRTAP11-1, LY86, CYFIP1, ACVR2A, C19orf67, LAIR1, CD86, YARS1, TGFBI, OR4L1, ANPEP, GC, RFPL2, TBC1D4, RPS6KA6, IL1B, ZNF219, CD300LB, DGCR6, BSN, ADGRA2, WASF1, TSPAN8, DOC2B, APP, GNE, DAPK2, BMPR1B, ZNF429, GPR62, CMTM3, ADAP2, FCRLB, CDS1, CHIT1, MCUB, RAB12, PIM1, KIF13A, MUC1, GSDMD, MAFB, TNS3, RUSC2, DDX47, MMP17, IFNGR2, ZNF503, BTNL3, IL1R2, VAV2, CXCL1, CLEC1A, MAF, KYNU, CNTN3, IGSF10, FAM111B, ACTG1, TMPRSS4, SERHL2, C9orf40, OR6C65, CCDC126, CYB5R1, STXBP6, SRC, OR10J1, PAOX, CDK4, STK17A, HOXB2, ZNF404, CDC27, RBL1, OR1L4, EVX2, CFAP61, ZNF703, CD3D, RIMKLB, PPL, TAMALIN, GYS2, AHNAK, BCL2L14, LRG1, FGF18, ATP9A, CLCNKB, DACH1, RAB17, H2AC7, DHRS9, CST7, NLGN4Y, ITPR3, C5AR2, CRTC3, KREMEN1, CBS, PHACTR1, SLC51A, H1-3, ARHGAP12, PTGIR, DLGAP5, PTGFR, TM6SF1, CFL1, GPR88, FAM20A, SNCA, ADGRB3, ZNF98, SYT1, H1-5, FCRL1, BATF2, TMEM218, CX3CR1, PSCA, CHI3L1, PLXNA3, KCTD17, MEMO1, PLCL2, OR4C15, YES1, SCML1, ABCA13, GSTT1, ZFHX3, LIN7A, SLC45A3, DPY19L3, MMP9, BLVRB, MNX1, IRF8, GLI1, CLIP2, LIPI, BICC1, ASCL3, SPTAN1, PDC, NRGN, REPIN1, NRL, OR10R2, TLR2, NHS, PEA15, CBFA2T3, DTNA, PIK3CA, EXT1, RTL4, SPRY1, CSGALNACT1, EXOSC4, UROC1, CARMIL1, PLD4, UFSP1, GLDN, ASCL2, MYO1E, RBL2, CD4, FAXDC2, ATP2C2, TGIF2-RAB5IF, FCAMR, KLB, HLA-DPA1, DGKD, FBN1, ANK1, ADGRF3, CACNB1, GPBAR1, S100Z, GDPD5, SLC37A2, HLA-DRB5, OR4S2, HLA-DMA, TPM4, SLC25A25, CHST15, H1-2, SEC31B, CEACAM3, S100A10, CST3, ST6GALNAC5, C2CD2, C3orf62, FCER2, LYPD8, VWA3B, ACVR1, GSE1, RXFP2, AQP9, LIFR, SIRPA, OR6C74, SLC24A4, ADAMTS5, FOXD4, SPANXN5, SGK1, BTLA, TPPP3, ANXA3, KRTAP19-3, CLU, S100A9, CD200, BAAT, ADAMTS9, HLA-DQB1, CD180, GABRB3, CDH8, KLF11, SPATA12, WLS, TBXAS1, ARHGEF7, CCDC71L, OR2D2, H2BC12, CD1C, KCNMA1, HLA-DMB, CLEC4F, ESRP1, KCNJ15, MCEMP1, OSBPL9, NKG7, CLIC4, TMEM61, SLAMF8, ARHGEF40, IFNA16, USP50, PPP1R16B, STXBP5, VCAN, CACNA1E, SPATA18, NIBAN2, RGS3, ANKRD30BL, BCL6, CXCL3, RTN1, MIER2, NCK1, S100P, OR52J3, LRRFIP1, TNFAIP6, ARL4C, HIPK2, FBXW2, PXDN, PWWP2B, PTGDR, TRIM34, ALDH1A1, DDIT4, KASH5, MS4A4A, GNGT2, BAHCC1, KCNC3, IL18R1, DAAM2, ATP8A1, RABGAP1L, AMT, FAM228A, NR6A1, HIF3A, VIPR1, HLA-DRA, HS3ST3B1, THBS2, NID1, GAPDH, C17orf100, PRSS2, PID1, TRIP10, ABHD3, SULF2, P2RY1, CYP26B1, FBRSL1, KCNA3, ALPL, CLDN10, EPHX1, KCNJ2, OR2M3, FGR, NCOA7, PPP1R26, ZNF35, KDM5B, C2CD4B, CLP1, ZNF883, ACOT1, NUBPL, NECAB1, CDC40, TBCD, FAM217B, CNBD2, GIMAP4, LAMC1, LTF, CPA6, NR2E1, CEMP1, EIF2AK2, FAM227A, GABRA4, TPO, SNX33, ADSS2, GNAQ, SLC44A2, S100PBP, DES, LOC728392, GULP1, MAOA, CSNK1E, CYP2S1, HLX, LYSMD4, C3AR1, ADGRF5, ZNF654, PLAT, LRFN3, CCL19, FAM3B, CDYL2, MARCHF9, IFITM1, FAM20C, CYYR1, RPE, CBX4, PTPMT1, HTR2C, P4HA2, EIF3H, SIGLEC11, SLC7A7, CRACDL, ASPA, PRKAG3, JADE1, GPR39, MYCL, MEF2C, IPCEF1, ARPIN-AP3S2, MPEG1, PRDM8, H3C4, CSMD3, LPAR1, CA4, HDX, FAM131A, GNG10, GPER1, RNASE1, MPRIP, FIGN, MMP8, MISP, PLA2G7, CLOCK, PPRC1, ST6GALNAC2, CEP85L, HLA-DQA1, FNBP1L, RAB3IL1, JUP, SPICE1, CXCR1, GPR27, CPED1, BCAT1, STK32B, ARHGDIB, SMOX, ADAMTS2, PPP1R3G, NEUROD6, CKLF, HNRNPLL, ALOX5AP, ZNF532, EPB41L3, KSR2, FYN, SEZ6L, CCP110, NLRP6, SULT1A2, SLC38A8, VSIG4, ST3GAL6, TREML4, L1TD1, PTK2, DSC2, ZNF205, PLXDC2, PCSK9, SFXN3, FCGR3B, SPATS1, TBC1D12, PIGV, FBXO16, GNG2, SLC38A1, TMEM266, GPC6, SLCO1C1, FAT3, CA11, MMP25, PFKFB3, PGLYRP1, MED31, TIRAP, PLCL1, PADI2, ACKR1, MYO1G, ZNF580, CLEC12B, DIPK1A, SOWAHC, TMEM272, ALOX15B, KCTD15, ZBED11, DST, TRPC5, H2AC12, PPP1R3D, NPM3, CD1A, EFNB3, PLXNB2, CORO1A, LSP1, ADD3, DYSF, SETD7, CUL2, RIN3, ZNF706, TBC1D9, HRH4, GTF2IRD1, ZNF548, CAVIN3, IL21, LVRN, VNN2, CLEC4G, MUS81, CCNG2, WEE1, ACTN2, SPOCK3, ZBTB16, SSBP2, NEBL, CXXC5, TSBP1, CEBPA, SLC46A2, GPR84, S100A8, GPR162, THAP1, HOPX, SPINT2, CSF1, GNRH1, ESR1, IRS2, CR1, CFD, GUCY2D, ZP4, HLA-DPB1, CA2, ADGRD1, PILRB, LEFTY1, CD80, COQ8B, CKLF-CMTM1, TPPP, ZG16B, H2BC5, TNRC18, CDIP1, OLFM1, SUN1, FIGLA, TREM1, FCRL4, SEMA6A, CEACAM1, KCNQ1, TMEM253, EPHB2, AKR1B1, TGFBR3, PCDH12, LGALS1, FZD2, TGIF2, HTR7, THBS1, PPARGC1A, HOXA1, ADGRG3, CAMK1D, GRIA4, ZNF467, BMX, KCNK17, FPR1, C4BPB, PDZD7, SLC18A2
Column: pone.0121748.s003.xlsx-differentially_bound_genes-gene_symbol
Caption: genes were found to group into 25 clusters (Fig. 2A, for raw data see **S2 Table**)  Complete list of genes with differential promoter coverage.Summary statistics describing differential association of histone modifications comparing patients and controls over 743 gene promoters with significant changes for at least one histone modification.(XLSX)  Click here for additional data file

Genes (77): PTGIR, PID1, CCL19, DES, ADGRD1, IRF4, ALDH1A1, HLA-DPA1, HLA-DRB1, CFAP61, RAB17, ZG16B, PEA15, GTF2IRD1, HLA-DQB1, EPB41L3, TBC1D9, FCRLB, TPPP3, HLA-DQA1, PLD4, ZNF703, ARPIN-AP3S2, HLA-DPB1, AHNAK, HLA-DMA, SLC38A8, SLC7A7, KRTAP11-1, HOXA1, ADAMTS5, IQSEC2, SPATA18, USP50, CCL2, HLA-DRB5, SPATS1, ARHGEF40, KLF4, MYCL, SRC, MPRIP, IFNA16, CLEC4G, UROC1, THBS2, PLXNB2, GPR162, CDH8, ZNF205, ADGRA2, KCNA3, PLA2G7, CC2D2A, SLC37A2, SULF2, ZNF883, BCL2L14, ADRB1, FCER2, GABBR1, NHS, TGFBI, RTN1, OAF, FNBP1L, ACVR2A, TMPRSS4, KCNQ1, ARL4C, SLC45A3, HTR2C, CLEC1A, ALOX15B, CAVIN3, PCDH12, SLC46A2
Column: pone.0121748.s004.xlsx-Tabelle1-silenced_cluster
Caption: inactive mark H3K27me3 was strongly enriched („silenced cluster“, Fig. 2B, for gene list see **S3 Table**)  Gene list of “silent” and “active” cluster.(XLSX)  Click here for additional data file

Genes (38): IL1R2, PFKFB3, GPR84, HNRNPLL, CDYL2, RBL1, CST7, IL18R1, TPST1, FBXW2, CYYR1, AQP9, YARS1, DPY19L3, CCP110, ADAMTS2, H3C4, H1-5, CRISP3, GNG10, CR1, DAPK2, SPRY2, OSBPL9, PIM1, SLC38A1, H2BC5, CEACAM1, FAM20A, LIN7A, H2AC7, BATF2, ADGRG3, RAB3IL1, S100PBP, H2BC12, ANXA3, MUC1
Column: pone.0121748.s004.xlsx-Tabelle1-active_cluster
Caption: inactive mark H3K27me3 was strongly enriched („silenced cluster“, Fig. 2B, for gene list see **S3 Table**)  Gene list of “silent” and “active” cluster.(XLSX)  Click here for additional data file

Paper: PMC4368631
